Gene lists read by software from the paper's tables and supplementary files (Rummagene). Names were converted to human gene symbols, whatever the organism studied; row order is not kept.

Genes (26): TNFRSF11A, HIBCH, LRIG1, QDPR, KNG1, MMP12, AMY2B, CFI, PLXNB2, GDF15, MLN, TNFSF12, SEMA4D, CCDC126, A4GALT, COLEC11, COMT, ENTPD5, SHBG, FAM177A1, TYRO3, PAPPA, WFIKKN2, CHI3L1, CFH, SEMA3G
Column: 11892_2020_Article_1340.nxml--Protein_target
Caption: Systematic causal assessment for protein candidates on T**2**  Protein causal candidates for T2D, identified in high-throughput proteomic studiesCFHCFISHBGWFIKKN2COMTENTPD5LRIG1QDPRTYRO3CHI3L1TNFRSF11AA4GALTAMY2BCCDC126COLEC11FAM177A1GDF15HIBCHKNG1MLNMMP12PLXNB2SEMA3GSEMA4DTNFSF12PAPPARAGE

Paper: PMC7543966
